Paper: PMC9574492 (part 1 of 7)
Gene lists read by software from the paper's tables and supplementary files (Rummagene). Names were converted to human gene symbols, whatever the organism studied; row order is not kept.

Column: CTM2-12-e1084-s002.xlsx-Sheet1-Unnamed_2
Caption: obtained using a Keyence BZ‐X700 microscope (Keyence, Osaka, Japan). For antibody information, see Table **S1**  Supporting Information  Click here for additional data file
Genes (37): A2M, AADAT, ADAMDEC1, BASP1, CCL3, CCL5, CD8A, CD8B, CDH13, COL17A1, COL23A1, CSTB, DPP4, DUSP2, GBP2, HAVCR2, HMGB2, IFIT3, ITGA1, KLK3, KPNA1, KRT13, MAP3K14, MCM5, NKG7, NPY, PRF1, PYCR1, S100A1, SCGB3A1, SLC29A4, SYP, TACSTD2, UBE2C, WDR86, XYLT1, ZNFX1

Column: CTM2-12-e1084-s002.xlsx-Sheet1-Unnamed_3
Caption: obtained using a Keyence BZ‐X700 microscope (Keyence, Osaka, Japan). For antibody information, see Table **S1**  Supporting Information  Click here for additional data file
Genes (39): AADAT, ABCA1, ACP3, AQP9, CCL3L3, CCL4, CDH13, CDK1, CHGA, CHI3L1, CMPK2, COL17A1, CPNE4, CXCL13, GADD45A, GZMB, GZMH, GZMK, IFNG, IGFBP7, IL7R, ITGB1, KLHL26, KLK2, KRT13, KRT17, MS4A6A, NPW, PCNA, RNASE3, SCGB1A1, SIX2, SPP1, TSTD1, TUBB, VIM, ZNF445, ZNF664, ZNF683

Column: CTM2-12-e1084-s002.xlsx-Sheet1-Unnamed_4
Caption: obtained using a Keyence BZ‐X700 microscope (Keyence, Osaka, Japan). For antibody information, see Table **S1**  Supporting Information  Click here for additional data file
Genes (39): AASS, ABCA2, ACP3, ARID5B, C11orf96, CAPG, CCDC68, CCL3, CCL4L1, CCL4L2, CD44, CHI3L1, CTSD, CUX2, GBP2, GNLY, H4C1, HAVCR2, IFIT2, KRT15, LIF, MSMB, NELL2, NUSAP1, OLFM4, PMEPA1, PRF1, RNASE3, SCG2, SLC15A3, SLC25A24, SPPL2B, TSPAN2, TUBA1B, TXNIP, TYMS, VSNL1, ZFP36L2, ZNF638

Column: CTM2-12-e1084-s002.xlsx-Sheet1-Unnamed_5
Caption: obtained using a Keyence BZ‐X700 microscope (Keyence, Osaka, Japan). For antibody information, see Table **S1**  Supporting Information  Click here for additional data file
Genes (39): A2M, ABCA1, ABCC4, ABHD3, ANXA8L1, CARS1, CCL8, CD9, CRTAM, CTSW, DLK2, F13A1, FEN1, FTL, GZMA, HELB, IFI44L, IFNG, IL2, KLK3, KRT4, LIFR, LRRC2, NGF, NKG7, PELO, PIGR, PTGES, S100A2, SIRPG, SLC15A3, SRGN, SVOP, TFF1, TOP2A, TRPS1, UBE2C, ZNF467, ZNF469

Column: CTM2-12-e1084-s002.xlsx-Sheet1-Unnamed_6
Caption: obtained using a Keyence BZ‐X700 microscope (Keyence, Osaka, Japan). For antibody information, see Table **S1**  Supporting Information  Click here for additional data file
Genes (40): ABCA2, ABO, ACHE, BIRC5, C12orf56, CCL4, CD38, CD74, CLIC2, F5, FGFBP2, GBP1, GPNMB, GZMB, HCAR2, HROB, HSD17B13, HSP90AB1, IFNG, ITGAE, JUN, JUNB, KLRD1, KRT19, LPL, MCM2, MMP7, MS4A6E, NKX3-1, RDH11, SH3BGRL, SLC29A1, SLPI, SNAI3, SOX2, SPARCL1, STMN1, TAGLN, TP63, ZNF217

Column: CTM2-12-e1084-s002.xlsx-Sheet1-Unnamed_7
Caption: obtained using a Keyence BZ‐X700 microscope (Keyence, Osaka, Japan). For antibody information, see Table **S1**  Supporting Information  Click here for additional data file
Genes (41): ABCF3, ACADL, ACOD1, ANXA8L1, APOBEC3A, C1orf116, C1orf21, CCL3, CCL3L3, CD52, CD55, CFD, CHRM1, CST7, CTSA, EBI3, GINS2, GZMA, GZMB, HCAR3, IFI6, IGF2, IL10RA, ITGA2B, KLK2, KRT19, LGALS9, MCM4, MSLN, NES, PALB2, PRDM8, S100A6, SELENOH, SPC25, STMN3, TIGIT, TPX2, WFDC2, ZBED2, ZNF207

Column: CTM2-12-e1084-s002.xlsx-Sheet1-Unnamed_8
Caption: obtained using a Keyence BZ‐X700 microscope (Keyence, Osaka, Japan). For antibody information, see Table **S1**  Supporting Information  Click here for additional data file
Genes (39): ABHD16A, ABO, ACP6, APOL3, C2orf72, COL4A6, CXCR6, FABP4, FBP1, FKBP5, GBP7, GGT5, GPR137B, GZMB, GZMH, GZMK, HMGA2, IL36G, KLRF1, LCN2, LY6D, MRC1, NEFH, NOTCH4, NUCB2, ODC1, RARRES1, RRM1, RUNX1, SMC2, SOX2, TARP, TIMP1, TOP2A, UPP1, VIM, XCL1, ZNF185, ZYX

Column: CTM2-12-e1084-s002.xlsx-Sheet1-Unnamed_9
Caption: obtained using a Keyence BZ‐X700 microscope (Keyence, Osaka, Japan). For antibody information, see Table **S1**  Supporting Information  Click here for additional data file
Genes (40): ABO, ACSBG1, ACSL3, APOBEC3G, APOL6, BNC1, CCK, CCL3L1, CD14, CENPV, CHGB, CXCR3, FCGR3A, FFAR4, GNAL, GNLY, KLRK1, KRT5, LCN2, LY6E, MGP, MYBL1, MYO5A, NBDY, NDC80, NKX3-1, PARP9, PDCD1, PROM1, RNASE2, RRM2, SIGLEC1, STC2, TAGLN, TP63, UNG, XCL2, YPEL4, ZMIZ2, ZNF777

Column: CTM2-12-e1084-s002.xlsx-Sheet1-Unnamed_10
Caption: obtained using a Keyence BZ‐X700 microscope (Keyence, Osaka, Japan). For antibody information, see Table **S1**  Supporting Information  Click here for additional data file
Genes (39): ACACA, ACOD1, ACTL10, ACTR3B, ADGRG1, ANKRD1, APOC1, ARG1, ARRB1, C2CD3, CALHM2, CD69, CKS2, CP, CSF2, CYB561, DHRS7, GAL, GINS2, HLA-DRA, ITM2C, KLRB1, LSP1, LTBP2, LY6D, NEFM, NUCLEOLIN, PARK7, PTGDR, PTPRQ, RNASE2, RRM1, S100A6, TLR8, TPM2, USP6NL, XAF1, ZBTB10, ZMAT5

Column: CTM2-12-e1084-s002.xlsx-Sheet1-Unnamed_11
Caption: obtained using a Keyence BZ‐X700 microscope (Keyence, Osaka, Japan). For antibody information, see Table **S1**  Supporting Information  Click here for additional data file
Genes (40): ACADL, ACY3, ASB5, C12orf75, CCL18, CCL19, CCR1, CD63, CKLF, COXFA4L3, CPB1, FANCA, FGF5, FOXA2, GTSE1, HERC3, HPDL, IL1RN, INKA1, KLRC2, KLRD1, KRT7, LCN2, LHFPL2, LY6E, LYAR, MCM6, MME, NIPAL4, NT5C2, NUF2, OXNAD1, RBBP7, S100A11, S100A4, SH2D1A, STAT1, TCF7L2, TNFRSF9, ZFYVE21

Column: CTM2-12-e1084-s002.xlsx-Sheet1-Unnamed_12
Caption: obtained using a Keyence BZ‐X700 microscope (Keyence, Osaka, Japan). For antibody information, see Table **S1**  Supporting Information  Click here for additional data file
Genes (40): ACADVL, ACP5, ADAMTSL4, ALDH1A1, ALDOA, ANP32B, AOAH, APLP2, C1orf116, CCL5, CD68, CDCA7, CENPE, CKLF-CMTM1, CKS1B, CPE, CTSW, EOMES, IFNG, IL10, IL1B, INPP5D, ITGA4, KRT23, KRT5, LHX1, MX1, NCAM1, NME1, NPY, PABPC1L2A, PATJ, PRC1, PTGER4, S100P, SLAMF7, TM4SF1, TSC22D3, ZFR, ZNF488

Column: CTM2-12-e1084-s002.xlsx-Sheet1-Unnamed_13
Caption: obtained using a Keyence BZ‐X700 microscope (Keyence, Osaka, Japan). For antibody information, see Table **S1**  Supporting Information  Click here for additional data file
Genes (41): ACP2, ADHFE1, ANXA2, ARID5B, CCL8, CLDN4, CST7, CTLA4, CTSE, CXCL13, CXCL17, DTL, EPHA4, F2R, FABP5, FHL1, FNDC3A, GASK1B, GPRIN1, HOPX, ISYNA1, KRT5, LRRTM3, LSAMP, MKI67, MPHOSPH9, MYH11, NTF3, PAK1IP1, PCED1B, PCLAF, PPARG, PSCA, PTGER2, PTGER4, RASSF1, S1PR5, SAMD9L, SERHL2, SUGCT, ZDHHC9

Column: CTM2-12-e1084-s002.xlsx-Sheet1-Unnamed_14
Caption: obtained using a Keyence BZ‐X700 microscope (Keyence, Osaka, Japan). For antibody information, see Table **S1**  Supporting Information  Click here for additional data file
Genes (35): ACP3, ADIPOR2, ALCAM, AOAH, ATP1B1, CCR7, CD63, CLEC7A, CLIC3, CLNS1A, COG7, CSPG4, DBI, EAF2, FASLG, FN1, GBP4, GPNMB, HBEGF, KLK4, MYOF, NGFR, NHERF1, NUSAP1, PLTP, POLR1G, PRIM1, PVRIG, RBPJ, SCT, TIGIT, TMPO, TREM2, ZCCHC7, ZNF831

Column: CTM2-12-e1084-s002.xlsx-Sheet1-Unnamed_15
Caption: obtained using a Keyence BZ‐X700 microscope (Keyence, Osaka, Japan). For antibody information, see Table **S1**  Supporting Information  Click here for additional data file
Genes (38): ACSBG1, ADAM19, ADPRM, AIF1, AOAH, ATP6V0D2, CCL2, CD38, CD84, CENPF, DARS1, DLK2, DOHH, FASLG, FMNL2, FYB1, GBP5, GZMH, HASPIN, HDAC9, IRGM, KIT, LGALS3, MCUB, MED28, MIF, MMP7, NCAPD3, NLN, NRCAM, NUP50, PLAT, RAP1B, SLC38A11, SYTL2, UHRF1, ZBTB7A, ZCCHC18

Column: CTM2-12-e1084-s002.xlsx-Sheet1-Unnamed_16
Caption: obtained using a Keyence BZ‐X700 microscope (Keyence, Osaka, Japan). For antibody information, see Table **S1**  Supporting Information  Click here for additional data file
Genes (39): ACSM3, ADSS2, ALOX15, APMAP, ATP2B1, BATF3, CA9, CADM1, CCL18, CD40, CENPU, CTSH, CTSL, CXCR6, DLL4, EIF5A, ELF3, EOMES, EPS8, GLIPR1, HAPLN3, IER3, IL32, KCNQ5, LAG3, MT1G, NELL1, NNMT, NTN3, NUCKS1, PDPN, PID1, POLR3G, SKIL, TACC3, TM4SF1, TRNP1, TXNIP, ZBTB4

Column: CTM2-12-e1084-s002.xlsx-Sheet1-Unnamed_17
Caption: obtained using a Keyence BZ‐X700 microscope (Keyence, Osaka, Japan). For antibody information, see Table **S1**  Supporting Information  Click here for additional data file
Genes (38): ACTR3B, AGRN, CCL13, CCL3, CCL5, CD27, CLIC2, CRABP2, CRYBG2, DENND4A, DST, DTHD1, EPB41, GSTO1, HELLS, HINT1, KCNK15, LYST, MAF, MKI67, NTNG1, OAS3, PABPC1L2B, PATL1, PIMREG, PLET1, ROBO2, SCNN1A, SERPINB3, SERPINF1, SLITRK6, SOCS3, STK17B, TFF3, TIMD4, VNN1, YWHAB, ZEB2

Column: CTM2-12-e1084-s002.xlsx-Sheet1-Unnamed_18
Caption: obtained using a Keyence BZ‐X700 microscope (Keyence, Osaka, Japan). For antibody information, see Table **S1**  Supporting Information  Click here for additional data file
Genes (38): ACY1, AHDC1, CCL14, CCL3L1, COL4A6, CTSS, CXCL10, DKK3, DTHD1, FEZ1, FKBP1A, GJB6, GNMT, HSP90B1, KLK3, KLRB1, KRT7, LGALS3BP, LRTM2, MCM3, MYL9, PDE4DIP, PDLIM5, PRAC1, RFC2, SASH1, SIRPG, SMC4, SOCS1, ST13, TBL3, TCF7, TFF1, TNFSF8, TPST2, TXN, WFDC2, YPEL3

Column: CTM2-12-e1084-s002.xlsx-Sheet1-Unnamed_19
Caption: obtained using a Keyence BZ‐X700 microscope (Keyence, Osaka, Japan). For antibody information, see Table **S1**  Supporting Information  Click here for additional data file
Genes (39): ADAMTSL4, AKAP1, APOE, BCL11B, BST2, CCL23, CCL3L3, CCNB2, CENPN, CNPY4, CRIP1, CXCL11, CYP1B1, DDX60, ENTPD8, FAT3, HAVCR2, KIF15, LILRB1, LY6E, MEIS2, NFKBIA, NOP16, NSMCE1, PDCD1, PITX1, PLA2G2A, PRDX6, PRMT2IP, RPA2, S100A10, SEMA3C, SLCO4A1, SPN, TACSTD2, TNC, WIPF1, XCL1, YOD1

Column: CTM2-12-e1084-s002.xlsx-Sheet1-Unnamed_20
Caption: obtained using a Keyence BZ‐X700 microscope (Keyence, Osaka, Japan). For antibody information, see Table **S1**  Supporting Information  Click here for additional data file
Genes (38): ACSM3, ADHFE1, ALAD, AURKA, CD209, CKAP2L, CLEC7A, CMC1, CMSS1, CXCL13, DLL3, ELL2, FADS2, GDPD5, GSTA1, HAPLN3, HLA-DRB1, KCNQ5, KIF11, KRT17, LAMB3, NASP, NCF2, NOS2, NUPR1, PTPN4, RBM20, RNF213, SAFB, SAMD3, SECTM1, SESN1, SPESP1, SYNE1, TBXAS1, TPI1, XRN1, ZBTB32

Column: CTM2-12-e1084-s002.xlsx-Sheet1-Unnamed_21
Caption: obtained using a Keyence BZ‐X700 microscope (Keyence, Osaka, Japan). For antibody information, see Table **S1**  Supporting Information  Click here for additional data file
Genes (36): ADIPOR1, ALKBH1, ARHGEF38, ATP5MG, AZGP1, CCDC86, CD274, CD28, CD4, CD68, CD93, CKAP2, CLDND1, CTSD, CXCL14, CXCL9, ETV7, FMNL2, HMGB2, LSP1, MYCN, PDLIM1, PDPN, PRSS22, PYHIN1, RAD51AP1, S100A9, SLC27A2, SLC2A3, TC2N, TMPRSS2, TNS4, XCL2, XPR1, ZFP36L1, ZNF683

Column: CTM2-12-e1084-s002.xlsx-Sheet1-Unnamed_22
Caption: obtained using a Keyence BZ‐X700 microscope (Keyence, Osaka, Japan). For antibody information, see Table **S1**  Supporting Information  Click here for additional data file
Genes (37): ADIPOR2, AHNAK, ALOX15B, AURKB, CA2, CD9, CDC20, CDK8, CEP55, CFP, COX4I1, CYP27B1, EPHA1, EZH2, FYB1, GADD45A, GMNN, GPR183, JAG2, KLRD1, KRT7, LAG3, LGALS1, MAP1B, NBEA, NEXN, PHKG1, PLA2G7, PTTG1, RGS1, S100P, SAMD3, SPTSSB, STEAP2, TOX3, WNT7A, WWTR1

Column: CTM2-12-e1084-s002.xlsx-Sheet1-Unnamed_23
Caption: obtained using a Keyence BZ‐X700 microscope (Keyence, Osaka, Japan). For antibody information, see Table **S1**  Supporting Information  Click here for additional data file
Genes (37): ADIPOR2, ADPGK, AMPD3, APOBEC3C, BUB1, CALML3, CCL4, CD14, CD63, CDH13, CENPF, CLEC10A, CTSB, DHX58, DOK2, ENPP6, GMIP, HPR, IL7R, KRT4, LMNA, METTL1, NCR1, NEK7, NIPAL4, NPM1, OAS1, OLFM4, PBXIP1, PLEC, PRF1, PSCA, PTPRN2, PTPRQ, SERPINA1, WDR76, WWC1

Column: CTM2-12-e1084-s002.xlsx-Sheet1-Unnamed_24
Caption: obtained using a Keyence BZ‐X700 microscope (Keyence, Osaka, Japan). For antibody information, see Table **S1**  Supporting Information  Click here for additional data file
Genes (36): ADPRM, ANGPT2, ATAD3B, CCL23, CCL4L2, CENPE, CERS3, CISH, CLEC4A, CPLX3, CYP3A5, CYRIA, EBI3, FABP5, GPRC5A, H2BC5, HLA-DRB5, HP, IL18RAP, IRF7, JUNB, KCNIP4, KIF11, LRRN3, MS4A1, NRG1, PANK1, PLPP1, S100A2, SAMSN1, SCUBE2, SLBP, SLPI, TIMELESS, TTC38, WSB2

Column: CTM2-12-e1084-s002.xlsx-Sheet1-Unnamed_25
Caption: obtained using a Keyence BZ‐X700 microscope (Keyence, Osaka, Japan). For antibody information, see Table **S1**  Supporting Information  Click here for additional data file
Genes (35): ADRB1, ANKRD46, ANP32E, ATP6V1F, BCL9L, CAMK1D, CCNE2, CDK1, CFL1, CRYBB1, CSF3R, CXCR4, CYBA, GADD45A, GGT5, GZMA, HLA-DRA, HMGA2, HSPD1, HYCC2, ID2, IFI6, KLRG1, KRT19, MS4A7, PAMR1, RGS1, RPS6KL1, S100A11, SCEL, SEC11C, UCK2, WNT10A, WNT7B, ZNF860

Column: CTM2-12-e1084-s002.xlsx-Sheet1-Unnamed_26
Caption: obtained using a Keyence BZ‐X700 microscope (Keyence, Osaka, Japan). For antibody information, see Table **S1**  Supporting Information  Click here for additional data file
Genes (35): ADRB2, AIF1, ANPEP, BCR, C15orf62, CASP14, CCL15, CCNA2, CD44, CSNK1G1, CTSW, CXCL1, DEFB1, DPP4, EEPD1, EVA1A, FES, HESX1, IRAK3, LGALS3, LIMD2, PLP2, PSCA, PTMS, PTP4A2, RBPJ, S100A6, SPATA6, SRM, TMC5, TPM2, TRAFD1, TUBB4B, UBR7, WNT4

Column: CTM2-12-e1084-s002.xlsx-Sheet1-Unnamed_27
Caption: obtained using a Keyence BZ‐X700 microscope (Keyence, Osaka, Japan). For antibody information, see Table **S1**  Supporting Information  Click here for additional data file
Genes (34): ADAM23, AFAP1, AP2A2, ATP6V0D2, BIRC5, CA4, CD244, CD9, CNTNAP2, CYTH4, FRMD4A, GTSE1, ID4, IDO1, IL1R2, ISG15, ITGAE, KLF5, KLK4, MFAP2, MKI67, PHLDA1, PHYHIP, POLD3, PPP1R15A, SUSD3, TNFAIP2, TOMM40, TRAT1, TSPAN8, UBE2G2, WNK4, ZDHHC11, ZNF488

Column: CTM2-12-e1084-s002.xlsx-Sheet1-Unnamed_28
Caption: obtained using a Keyence BZ‐X700 microscope (Keyence, Osaka, Japan). For antibody information, see Table **S1**  Supporting Information  Click here for additional data file
Genes (31): ABI3, AFMID, ALDH1A3, APBA2, APOE, CLDN1, CLEC4E, CMC1, DOCK11, EEIG1, EIF4EBP1, FZD2, GNG11, IFI35, IFI44L, IL31RA, KCNJ15, KIF20B, KL, MARCO, MRC2, MSH2, PDIA3, PFN1, S100A6, SRSF6, THRA, USP20, WNK2, YBX3, ZBED2

Column: CTM2-12-e1084-s002.xlsx-Sheet1-Unnamed_29
Caption: obtained using a Keyence BZ‐X700 microscope (Keyence, Osaka, Japan). For antibody information, see Table **S1**  Supporting Information  Click here for additional data file
Genes (33): AFTPH, ALCAM, ANXA8, APBB1IP, APOBEC3H, AQP3, ARLN, ATAD2, CD82, CHIA, CSF2, CXCL2, DEPDC7, ELAPOR1, GSTT1, HJURP, HLA-DRA, IGSF6, IL1RN, IL2RA, ISG15, KCTD7, LITAF, NCS1, PAX8, PFKFB3, RRP9, TC2N, TNFRSF9, TPSG1, UBE2L6, WDR18, WIPF3

Column: CTM2-12-e1084-s002.xlsx-Sheet1-Unnamed_30
Caption: obtained using a Keyence BZ‐X700 microscope (Keyence, Osaka, Japan). For antibody information, see Table **S1**  Supporting Information  Click here for additional data file
Genes (33): AGAP1, AHNAK, AMER3, ANKLE1, ANXA8L1, ARHGAP1, CLDN4, COTL1, CST7, CTSF, CXCL13, DOCK10, DRC9, GCHFR, HJURP, HLA-DPA1, HRH1, IFIT5, IGFLR1, KRT19, MACF1, MIA3, MYO1F, POTEF, RAD51, S100A8, SFN, SH2D5, SOX4, STC1, VIM, VRTN, WFDC2

Column: CTM2-12-e1084-s002.xlsx-Sheet1-Unnamed_31
Caption: obtained using a Keyence BZ‐X700 microscope (Keyence, Osaka, Japan). For antibody information, see Table **S1**  Supporting Information  Click here for additional data file
Genes (31): ADIPOR2, AFF3, AGAP4, AGR2, ANXA2, ARHGAP30, BNC1, CAMK2N1, CDCA3, CX3CR1, EBNA1BP2, FMNL2, HTR2B, IFI30, IGSF11, JAKMIP1, KRT15, KRT86, KYNU, LEFTY1, METRN, MGST3, NIBAN1, PLCH2, RAB27A, RRM2, SHMT1, SORD, SYT5, TTC16, WDR83

Column: CTM2-12-e1084-s002.xlsx-Sheet1-Unnamed_32
Caption: obtained using a Keyence BZ‐X700 microscope (Keyence, Osaka, Japan). For antibody information, see Table **S1**  Supporting Information  Click here for additional data file
Genes (31): ACER3, AGO3, AIF1, ARHGAP35, ATP6V0D2, CAPG, CCRL2, CDC42EP5, CDC45, CLGN, CLMB, DCP1B, DSG3, ENTPD1, EPSTI1, FCRL6, G0S2, GLUL, HES1, JPT1, KIF11, KLRC1, LAG3, MS4A6A, PEG10, POPDC2, PTPN22, SMS, SYNE1, TMEM97, WAPL

Column: CTM2-12-e1084-s002.xlsx-Sheet1-Unnamed_33
Caption: obtained using a Keyence BZ‐X700 microscope (Keyence, Osaka, Japan). For antibody information, see Table **S1**  Supporting Information  Click here for additional data file
Genes (30): ADGRV1, AGPS, ALDH1A1, ARMCX3, BTF3, CDC20, CDC6, CRTAM, CSPG4, DTX3L, DUSP4, ELF3, GCHFR, GOPC, HAS2, HLA-DPB1, IDH2, LAMP3, NME8, ORC6, RAB29, RHOV, S100A10, SBSN, SLC45A3, SLFN12, TMCC3, VWA5A, ZNF239, ZNF512B

Column: CTM2-12-e1084-s002.xlsx-Sheet1-Unnamed_34
Caption: obtained using a Keyence BZ‐X700 microscope (Keyence, Osaka, Japan). For antibody information, see Table **S1**  Supporting Information  Click here for additional data file
Genes (31): ABCC4, AGRN, ARRDC1, BNIPL, CCR5, CTNND2, EXO1, FXYD2, GLIPR1, GSTP1, IGFBP6, IRF1, KLF5, LDHA, LILRA3, MGP, MRTO4, MYO1G, NOP2, NPL, PLAAT3, PLXDC1, PYCR2, SIT1, SLFN12L, TACC3, TNFAIP6, TOX, TSPAN1, TTK, VTCN1

Column: CTM2-12-e1084-s002.xlsx-Sheet1-Unnamed_35
Caption: obtained using a Keyence BZ‐X700 microscope (Keyence, Osaka, Japan). For antibody information, see Table **S1**  Supporting Information  Click here for additional data file
Genes (30): ACTG1, ADA2, AHCY, ARSK, ATP2A3, BCL2L14, BOP1, CACNA2D1, CDC25C, CEP78, CLU, DUSP7, EGR1, EGR2, GOLGA8A, GPRC5C, HLA-DPA1, KRT23, LEPROTL1, LILRB2, NETO2, P2RY13, P2RY2, SLFN5, TIPIN, TMPRSS2, TOX, TPI1, TYROBP, VSIG10

Column: CTM2-12-e1084-s002.xlsx-Sheet1-Unnamed_36
Caption: obtained using a Keyence BZ‐X700 microscope (Keyence, Osaka, Japan). For antibody information, see Table **S1**  Supporting Information  Click here for additional data file
Genes (30): AHDC1, ARTN, ATF1, BTG1, CD99, COL21A1, COXFA4L3, CWH43, DEPDC7, DPYSL2, DSCC1, DUSP2, FOXM1, G0S2, KIF2C, LPIN2, LXN, NGFR, NOD2, PDCD1LG2, PHLDA1, PLAU, PNISR, REG1B, SLC39A6, TNFRSF9, TNIP3, TPRG1, UBC, VPS53

Column: CTM2-12-e1084-s002.xlsx-Sheet1-Unnamed_37
Caption: obtained using a Keyence BZ‐X700 microscope (Keyence, Osaka, Japan). For antibody information, see Table **S1**  Supporting Information  Click here for additional data file
Genes (28): AHR, ARHGEF18, ATP11A, BLM, C12orf75, CCND2, CYP2F1, DRC2, EPGN, F12, IFI44, INKA1, ITGB1, KLRC1, LRRC26, MLXIPL, MT-ND3, PLA1A, PRSS3, PTGS1, RANGAP1, RENBP, SLC40A1, SLC6A14, TNF, TNFRSF12A, U2AF1L4, VPS50

Column: CTM2-12-e1084-s002.xlsx-Sheet1-Unnamed_38
Caption: obtained using a Keyence BZ‐X700 microscope (Keyence, Osaka, Japan). For antibody information, see Table **S1**  Supporting Information  Click here for additional data file
Genes (29): AKAP1, APOL6, ATP1B2, CASP8AP2, CDC25B, CIAPIN1, CLVS2, ENTPD1, F2R, FSCN1, GAPDH, GPR25, HLA-DRB1, IGFBP3, NAAA, NCAPD2, PHLDA1, PLCG2, POTEE, PTGIR, RPS27, SLC25A48, SLC4A10, TFR2, TTC12, USP28, VPS4B, WDR4, WNT5B

Column: CTM2-12-e1084-s002.xlsx-Sheet1-Unnamed_39
Caption: obtained using a Keyence BZ‐X700 microscope (Keyence, Osaka, Japan). For antibody information, see Table **S1**  Supporting Information  Click here for additional data file
Genes (26): ACP5, ADAM19, ALAD, ATRNL1, CACNA1C, COL7A1, DLGAP5, FAM229A, FBL, FOSL1, HILPDA, HLA-C, HLA-DMA, LAYN, LY6E, MSRB3, MT1F, PLEK, RAMP1, RASSF4, SDCBP2, STAT2, TMSB4X, TSPAN3, USP1, VPS37B

Column: CTM2-12-e1084-s002.xlsx-Sheet1-Unnamed_40
Caption: obtained using a Keyence BZ‐X700 microscope (Keyence, Osaka, Japan). For antibody information, see Table **S1**  Supporting Information  Click here for additional data file
Genes (26): ALCAM, ARGLU1, AXIN2, CD5, CDCA2, CLSPN, EEF1A2, EIF1, EPOP, FERMT1, GLUL, HACL2, HSP90B1, HSPB1, KCNJ5, LMAN1L, LPCAT1, LTF, MSC, PARP14, PRDX5, RCAN2, RSAD2, SPARC, SULT1E1, VPS13D

Column: CTM2-12-e1084-s002.xlsx-Sheet1-Unnamed_41
Caption: obtained using a Keyence BZ‐X700 microscope (Keyence, Osaka, Japan). For antibody information, see Table **S1**  Supporting Information  Click here for additional data file
Genes (27): ALDH3A2, BBC3, BCO2, BST2, CAV1, CDCA8, DKK3, EFHD2, ESM1, FOSB, HTRA1, LCN6, MEIS2, METRNL, MFSD2A, PDE3B, PLCG2, POLA1, PPARG, PPDPF, PUS7, SARDH, SIGLEC1, TMEFF2, TRIM22, UNC5D, VILL

Column: CTM2-12-e1084-s002.xlsx-Sheet1-Unnamed_42
Caption: obtained using a Keyence BZ‐X700 microscope (Keyence, Osaka, Japan). For antibody information, see Table **S1**  Supporting Information  Click here for additional data file
Genes (27): ACP5, ADRB2, ALG12, ARK2C, BCL9L, CALM1, CHAF1B, ECE2, ECT2, EEF1B2, ETS2, FAM3D, FASLG, GPRC5A, GSDME, H2AJ, HHAT, IFIH1, ITGB2, MACF1, MGAT5, NUP93, RAPGEF6, SLAMF1, SLAMF7, TENM1, VGLL4

Column: CTM2-12-e1084-s002.xlsx-Sheet1-Unnamed_43
Caption: obtained using a Keyence BZ‐X700 microscope (Keyence, Osaka, Japan). For antibody information, see Table **S1**  Supporting Information  Click here for additional data file
Genes (27): ALG2, ASS1, BET1, BRIP1, BTNL9, C7, CLMB, DMAC1, FCRL3, GCK, IFITM3, ITGA2, ITGAL, KIF23, KLK2, KLRC2, NKG7, PTPRZ1, RNASET2, RPS9, SH3BGRL3, SLC2A6, TGFB3, TIMELESS, TMEM40, TSPAN1, VEZT

Column: CTM2-12-e1084-s002.xlsx-Sheet1-Unnamed_44
Caption: obtained using a Keyence BZ‐X700 microscope (Keyence, Osaka, Japan). For antibody information, see Table **S1**  Supporting Information  Click here for additional data file
Genes (27): ALG3, ANTXR2, ANXA5, APLP2, ARHGAP6, BACE2, BIN2, CDA, COL4A5, CXCR6, DKK3, DUSP4, E2F8, FBXL18, FHL2, FOS, GSTP1, HMMR, KRT14, NKG7, OAS2, PDSS1, PGGHG, PKM, SNCB, SOCS1, VAV2

Column: CTM2-12-e1084-s002.xlsx-Sheet1-Unnamed_45
Caption: obtained using a Keyence BZ‐X700 microscope (Keyence, Osaka, Japan). For antibody information, see Table **S1**  Supporting Information  Click here for additional data file
Genes (27): ALG8, AQP3, ASRGL1, AURKA, BMP5, BUB1, CD52, CD70, COX6C, CTSD, FBXO6, HLA-DPB1, HMGA2, HSPA1A, IGFBP3, MAGIX, MGAT4A, MUC1, NSMCE3, PPP2R2B, PRDM1, S100A6, SLC1A3, SMPD3, TLR7, TMEM52, VAT1

Column: CTM2-12-e1084-s002.xlsx-Sheet1-Unnamed_46
Caption: obtained using a Keyence BZ‐X700 microscope (Keyence, Osaka, Japan). For antibody information, see Table **S1**  Supporting Information  Click here for additional data file
Genes (26): ALKBH1, ATP8B4, BNIPL, CCDC40, CLDN3, CRIP2, CXCL1, DLGAP5, ERG, FUCA1, IL2RB, JUND, LTBP2, MESP1, NAP1L1, PARP12, PDIA6, PGLYRP1, PRDX1, PSRC1, PTN, SMKR1, SYNGR1, TBX21, TLR8, VAMP8

Column: CTM2-12-e1084-s002.xlsx-Sheet1-Unnamed_47
Caption: obtained using a Keyence BZ‐X700 microscope (Keyence, Osaka, Japan). For antibody information, see Table **S1**  Supporting Information  Click here for additional data file
Genes (27): AMD1, ANAPC16, ANLN, BSDC1, C3, ERAP2, FKBP4, FLNA, GJB5, HCAR3, IFI27, IL18, KIF22, KIF4B, KLRC4, KREMEN2, LCN10, LGALS3, MYO1F, NR4A1, OASL, RANBP1, SDC4, SPON2, SRD5A3, TNFAIP6, VAMP5

Column: CTM2-12-e1084-s002.xlsx-Sheet1-Unnamed_48
Caption: obtained using a Keyence BZ‐X700 microscope (Keyence, Osaka, Japan). For antibody information, see Table **S1**  Supporting Information  Click here for additional data file
Genes (26): AMER1, ASPA, BTNL9, CLMB, DIP2A, ELOVL6, EMP1, ENO1, GEM, HCAR3, HELZ2, HLA-DPB1, JUN, LBR, MPP7, MRPL12, PHPT1, PMEPA1, POTEM, PTPN7, RGS10, S100A14, SH3BGR, SYN1, TNIP3, UTRN

Column: CTM2-12-e1084-s002.xlsx-Sheet1-Unnamed_49
Caption: obtained using a Keyence BZ‐X700 microscope (Keyence, Osaka, Japan). For antibody information, see Table **S1**  Supporting Information  Click here for additional data file
Genes (27): ACSL3, ADAP1, ALOX5AP, ANPEP, APEX1, AREG, CD74, CKAP5, COTL1, DAPK2, IL36R, JAK2, LILRB1, LRPAP1, MMS19, MYL9, NMT2, OST4, RADX, RIOX1, SLC38A11, SPNS2, TEDC2, TRPM4, TSEN54, USP6NL, ZFP36

Column: CTM2-12-e1084-s002.xlsx-Sheet1-Unnamed_50
Caption: obtained using a Keyence BZ‐X700 microscope (Keyence, Osaka, Japan). For antibody information, see Table **S1**  Supporting Information  Click here for additional data file
Genes (25): AP2A2, ATAD3A, BTC, C19orf33, CENPE, COXFA4L3, F2R, FKBP1A, FOXK1, IL26, ISG20, ITGA4, ITGA6, KRT19, LAMP1, OVOL1, RPL24, S100A11, SKP2, SLC39A10, SPDEF, TNFRSF1B, TPP2, USP46, UTRN

Column: CTM2-12-e1084-s002.xlsx-Sheet1-Unnamed_51
Caption: obtained using a Keyence BZ‐X700 microscope (Keyence, Osaka, Japan). For antibody information, see Table **S1**  Supporting Information  Click here for additional data file
Genes (26): ACTG1, ALOX15B, ALPK1, APOD, CENPS-CORT, CHST12, CTCF, CYP27A1, DGAT2, FAAP24, FCRL3, FGF13, IDH2, IQGAP2, KCNJ5, KIR3DL2, MUL1, NIPAL3, NLRP3, PHLDA2, PLAAT4, RDH10, SELENOK, TPPP3, UNC13C, USP22

Column: CTM2-12-e1084-s002.xlsx-Sheet1-Unnamed_52
Caption: obtained using a Keyence BZ‐X700 microscope (Keyence, Osaka, Japan). For antibody information, see Table **S1**  Supporting Information  Click here for additional data file
Genes (24): ALDH18A1, APOL6, ATP5F1E, B3GAT1, BTD, C1QL1, CD38, COL4A2, DCXR, GPX2, IL1B, IL4I1, KRT20, LDHA, LTA, MYO7A, NEK2, RAB40A, RPP25, SLC37A3, TMEM45B, USF2, WFDC2, XKR7

Column: CTM2-12-e1084-s002.xlsx-Sheet1-Unnamed_53
Caption: obtained using a Keyence BZ‐X700 microscope (Keyence, Osaka, Japan). For antibody information, see Table **S1**  Supporting Information  Click here for additional data file
Genes (24): APOL1, APPL2, CAPSL, CCND2, CD82, CD8B, CDCA7, CENPN, CFAP298, CXCL8, F3, FAH, G2E3, HCAR3, KLF2, KRT7, MICAL2, MUC4, PLD3, RAB3B, SLC44A4, SUN2, TRAF3IP3, UQCR10

Column: CTM2-12-e1084-s002.xlsx-Sheet1-Unnamed_54
Caption: obtained using a Keyence BZ‐X700 microscope (Keyence, Osaka, Japan). For antibody information, see Table **S1**  Supporting Information  Click here for additional data file
Genes (25): ACTL6B, ARAF, ARMH1, B4GALNT2, C1orf122, C3, CDCA7, CES4A, CHRNA2, GAS2L3, KLC3, LAG3, PLEK, PLIN2, POLR3H, RALB, RPS4X, S1PR5, SELENBP1, SLC30A4, TNIP3, TPI1, TTC16, UPK2, ZFP36L2

Column: CTM2-12-e1084-s002.xlsx-Sheet1-Unnamed_55
Caption: obtained using a Keyence BZ‐X700 microscope (Keyence, Osaka, Japan). For antibody information, see Table **S1**  Supporting Information  Click here for additional data file
Genes (24): ANXA5, ARFIP2, ARL14, BLTP3B, C6orf52, CBX5, CCL20, CDK5RAP3, CDKN2C, COL8A2, CYYR1, FCRL6, GALNT3, GLO1, GPRC5A, LGALS3BP, LIPA, MFSD2A, PAQR4, PDLIM1, RPL34, RPS20, SUN2, TNFSF10

Column: CTM2-12-e1084-s002.xlsx-Sheet1-Unnamed_56
Caption: obtained using a Keyence BZ‐X700 microscope (Keyence, Osaka, Japan). For antibody information, see Table **S1**  Supporting Information  Click here for additional data file
Genes (26): APOBEC3C, ARHGAP35, ARHGAP45, C7, CENPA, CHPT1, CNTNAP3, FXYD1, GALM, GFPT2, HAS2, KRT86, LAIR2, MX1, MYBL2, PERP, RPL37, SCD5, SLC2A6, SPTLC3, TAP2, TLCD1, TMSB10, UHMK1, ULBP2, VGLL3

Column: CTM2-12-e1084-s002.xlsx-Sheet1-Unnamed_57
Caption: obtained using a Keyence BZ‐X700 microscope (Keyence, Osaka, Japan). For antibody information, see Table **S1**  Supporting Information  Click here for additional data file
Genes (25): AOX1, ARHGAP15, ARHGAP39, BEST4, C8orf76, CALML3, CCDC8, CEBPD, CHEK1, DRC10, IFITM2, IL1RN, ITM2A, KLRC3, KRT7, OSBPL5, PDGFD, RNF126, ROBO1, RTTN, SMIM15, SOCS1, SPDEF, UAP1L1, ZFP36L1

Column: CTM2-12-e1084-s002.xlsx-Sheet1-Unnamed_58
Caption: obtained using a Keyence BZ‐X700 microscope (Keyence, Osaka, Japan). For antibody information, see Table **S1**  Supporting Information  Click here for additional data file
Genes (25): ABCB1, ARHGEF17, CABLES1, CKAP2L, COX5A, FST, GNPTAB, IDH1, IGFBP6, LENG9, MARVELD1, MCEMP1, NOLC1, PARP10, RAB37, RARRES1, RCAN2, REEP1, RNF138, RPL26, RPL3, SCPEP1, TBCD, TSPAN8, U2SURP

Column: CTM2-12-e1084-s002.xlsx-Sheet1-Unnamed_59
Caption: obtained using a Keyence BZ‐X700 microscope (Keyence, Osaka, Japan). For antibody information, see Table **S1**  Supporting Information  Click here for additional data file
Genes (24): ACADL, ADGRE5, ALOX15B, ALOX5AP, ARHGEF6, CACNA1C, CAPN13, CEBPB, CRABP2, FOXI1, GDF15, IFI35, IFRD2, MSMB, MXRA7, PDZD2, RPS15A, SFXN3, SLC7A6, SPON2, SRSF4, TYRO3, USP18, ZEB2

Column: CTM2-12-e1084-s002.xlsx-Sheet1-Unnamed_60
Caption: obtained using a Keyence BZ‐X700 microscope (Keyence, Osaka, Japan). For antibody information, see Table **S1**  Supporting Information  Click here for additional data file
Genes (25): ACSL1, ARL10, CACNA2D1, CCND2, CD226, CDKN1A, CEP128, CRACR2B, CTBP2, CYP27B1, ERLEC1, ERO1A, F3, HLA-DQB1, HOXD4, NDFIP2, PLPP1, PRIM1, PRKCB, RPL38, SLC38A5, SULT1C2, TMEM243, TXNIP, VNN2

Column: CTM2-12-e1084-s002.xlsx-Sheet1-Unnamed_61
Caption: obtained using a Keyence BZ‐X700 microscope (Keyence, Osaka, Japan). For antibody information, see Table **S1**  Supporting Information  Click here for additional data file
Genes (24): ANKRD13B, ARHGAP25, ARMC6, BPGM, CD8A, CSTA, ERMP1, FKBP5, GNL3, HMGA2, ID1, INHBA, MYBL2, NAXD, PLCD1, REG1B, RERG, RPS18, SEMA4A, SLA2, SLC45A3, TNFRSF18, TRIM21, TTF1
